Gene lists read by software from the paper's tables and supplementary files (Rummagene). Names were converted to human gene symbols, whatever the organism studied; row order is not kept.

Genes (27): NOD2 IL12B IL2RA CD40LG LRRK2 PTPN22 TNFSF15 SBK1 ANKRD55 PTGER4 PSMG1 IL5 TENM3 CARD9 ZNF365 IL23R ADCY7 SUOX INS DAG1 ADGRL2 ANKRD30A IL21 NKX2-3 SMAD3 ATG16L1 ZMIZ1
Column: v1.xml-Table_1-Gene

Paper: PMC4863040
